Paper: PMC5992829 (part 1 of 3)
Source: Rummagene, which extracts columns of genes from supplementary tables. Genes are given as human symbols even where the study used another organism, and not in the table's order.

Column: 40478_2018_548_MOESM9_ESM.xlsx-Sheet1-Gene_Symbol
Caption: protein groups were significantly differentially expressed (Kruskal-Wallis rank-sum test p < 0.05, Additional file **9**)  Table S4. Differentially expressed isoforms
Genes (34): LMNA, TMPO, HNRNPR, CYFIP2, ARL8A, SET, TPM3, NCAM1, PKM, EFHD1, NOP16, TPM1, CRMP1, DBI, GANAB, PRMT5, RPLP1, CALD1, EIF4E, TPM4, HNRNPA2B1, RAB2A, SPTAN1, MYH11, EEF1D, RTN4, HNRNPD, HNRNPC, HMGA1, TPM2, MCM3, DST, CAV1, DCTN1

Column: 40478_2018_548_MOESM14_ESM.xlsx-WNT_vs_Cerebellum-gene_symbol
Caption: and then compared between the subgroups (Additional file 13: Table S5 and Additional file **14**)  Table S6. List of present and absent proteins. (XLSX 153 kb)
Genes (176): MCM2, DDAH2, LOC102724594, DCTPP1, SPATA31A1, MT-ND5, PHPT1, TMED2, CARS1, NUP214, ABCE1, DUSP3, STT3A, NDUFC2, SARS2, RCN2, CORO1C, PLP1, RRBP1, TSNAX, TMPO, MCM7, HCFC1, RPA2, FLNB, EIF4G1, TXNDC5, SRM, ACIN1, CDO1, GGH, API5, PGM2, MYH14, MAT2B, EIF3I, FERMT2, CAT, RAB6B, NSFL1C, DAD1, HEBP1, U2AF1, MBP, MARCKSL1, CYB5A, CENPV, ERLIN2, TARDBP, TCERG1, KRAS, UGDH, ADAR, U2AF2, TMX1, CBX5, SUMF1, NDUFB6, LIN7C, SRRM2, MCAM, ATP1A3, MCM6, CTSB, MACF1, SRSF10, SMARCC1, AIFM1, PRPF8, SUCLA2, UQCRB, CAPRIN1, ATP5F1E, CDK1, NCDN, ATP6V0A1, OXCT1, EIF2B1, ANK2, NDUFB8, RAB8A, DDX18, CAPNS1, EIF3E, PPT1, COPE, PVALB, CLNS1A, ATP1A2, TMED4, ACADVL, PGAP1, CD47, COX6A1, NDUFB4, MPST, OPALIN, STOM, PSAP, NDUFS7, KIF13A, IGF2BP3, DNAJA1, HDGFL2, PELP1, PYCR1, RAB18, NTPCR, FLNC, PC, PPP1CB, PCBD1, SSR1, PSMC3, MYO1B, U2AF1L4, MGST3, GCN1, PPP1R21, PAK2, PEX3, AP3D1, COPS3, ACAP1, ATXN2L, SGTA, CLCC1, NDUFC2-KCTD14, SNCA, DDX42, UQCRQ, ALDH9A1, PDS5B, CNP, PFAS, NES, PNN, EIF5B, PFDN5, HIBADH, SF1, VAMP2, NDUFA6, HMGB3, VPS29, ENAH, MCM5, SRP72, TGFBI, CDC37, H2BC12L, DPYSL5, VWA8, NDUFA13, CD9, CRABP2, DDX27, SEPTIN8, CISD1, ATP6V1B2, HNRNPUL1, TPD52L2, GLS, CORO6, NDRG2, CRYZ, EIF3H, MANF, CDK6, MRTO4, PTGES3, DNAJC8, RNPS1, ANXA4, MOCOS, IDE

Column: 40478_2018_548_MOESM14_ESM.xlsx-SHH_vs_Cerebellum-gene_symbol
Caption: and then compared between the subgroups (Additional file 13: Table S5 and Additional file **14**)  Table S6. List of present and absent proteins. (XLSX 153 kb)
Genes (253): MT-ATP6, ZC3H18, EIF4G1, NDUFS2, NAA50, DIABLO, PGAP1, HSPG2, EIF3G, PDS5B, GTPBP1, UBR4, ACAT2, SUCLA2, MRTO4, SMC4, COL6A2, ARHGDIB, ARCN1, KPNA2, PSMD12, SARS2, VCAN, NCAN, ADH5, PELP1, MYOF, NDUFC2-KCTD14, ME2, GRHPR, RRP12, PURA, EIF3M, NDUFA5, SMC2, SRP72, CDIPT, PHPT1, MCM2, SUGP2, OPALIN, OXCT1, VPS4A, LSM4, OXSR1, TGFBI, MYH14, ARPC5, PDS5A, RPL34, SUMF1, PRPF19, YKT6, HMGN2, PSMC3, PRPF8, HCFC1, RNH1, LUC7L2, CRYZ, SRM, GEMIN5, TSNAX, PLOD1, NOP2, CHTOP, CYFIP1, PFAS, CA2, SUN2, CLCC1, CSNK2A3, MOB1A, NDUFS7, PPIH, SMARCC1, TMPO, SPAG9, PNN, HDHD5, SAE1, ATP6V0A1, TGM2, MYO6, TOP2A, TPD52L2, RRM1, U2AF1, SON, UGDH, MBP, AP3B1, FERMT2, HMGB3, MYBBP1A, FLNC, HDGFL2, CDC37, FTSJ3, ATP5F1E, SKIC3, SNRPC, TMED2, PLP1, EEA1, MSH6, MCM4, PLCG1, CIT, PVALB, ZW10, NDUFC2, MCM6, U2AF1L4, LYPLA2, ELAVL4, IDE, ADAR, DTYMK, HUWE1, RSU1, ENAH, COL12A1, CD9, CRIP2, KDM1A, MANF, PNPT1, RCC2, EIF3I, SGTA, NOMO1, DDX18, CTTN, EPB41L2, BUB3, TXNRD1, COL18A1, DNAJA1, MYO1B, CAPNS1, ERLIN2, EIF2B1, ACADM, PPP1CB, TMA7, USP7, TSLIG3B, DUSP3, NAT10, EIF3E, CTSB, TMX1, CSDE1, STX12, PRMT1, PABPC4, IMPA1, DST, NCBP1, SRRM2, TARDBP, UBA6, PDLIM3, SRSF10, PGM2, TPP2, NEXN, IGF2BP3, NEFH, DCTN3, ARPC5L, HNRNPUL1, TPD52, EIF3F, SLTM, CAPRIN1, SAP18, MT-ND5, SORD, XRN2, BRD3, NDUFA2, PPIF, MCM7, MACF1, GPM6A, CKAP5, PSPC1, SEC31A, CSNK2A1, SNX12, XPNPEP1, PTGES3, CDK11A, PRPF6, DDAH2, PSMD4, CAD, IWS1, UBE2O, CNTNAP2, NUP155, ATM, DNAJC8, CDK1, MOB1B, PAPSS1, CARHSP1, HDGFL3, TCERG1, API5, MCM5, SP140L, MARCKSL1, SPATA31A1, PCK2, AP3D1, LOC102724594, NDRG2, MPST, DAD1, MDN1, RCN2, GLG1, MCAM, SYMPK, DTD1, PPP1CC, EIF5B, CD47, CHD4, EBP, POTEE, NDUFB8, ACIN1, COL6A3, CDK6, KIF2A, U2AF2, PYCR1, DCTPP1, RAD50, CBX5, MAT2B, TXNDC5, RRBP1, SSR1, ANXA4, GCN1, LYPLA1, FLNB, NES

Column: 40478_2018_548_MOESM14_ESM.xlsx-Group_3_vs_Cerebellum-gene_symbol; 40478_2018_548_MOESM14_ESM.xlsx-Group_4_vs_Cerebellum-gene_symbol
Caption: and then compared between the subgroups (Additional file 13: Table S5 and Additional file **14**)  Table S6. List of present and absent proteins. (XLSX 153 kb)
Genes (410): DHX30, SLC39A7, PPIH, MCM5, SNCA, RPS6KA5, POGZ, DDX6, PRPS1, PPP1CC, STAG2, RRP12, ERLIN2, WDR5, GNAQ, HSPG2, SPAG9, EIF3H, LGMN, EIF3E, KIF1A, CDK6, DSG4, ALDH1B1, UFL1, ITGAV, COPE, SUGP2, RIF1, FERMT2, TPD52, EDC4, OXSR1, RBM12B, RBM4, GET3, TGM2, HAVCR1, PRPS1L1, IMPA1, CLASP1, USP7, TIMM50, RSU1, DENR, MAGED2, CLCC1, NAGK, TRIP10, MLEC, IPO4, CPD, DNAJB1, PNPT1, PRPS2, YKT6, YLPM1, PFAS, EMG1, CRYZ, ARL1, OTX1, SMC4, NANS, PLPBP, SRP72, CHD7, XPNPEP1, GNA11, TARDBP, MTAP, CADPS, DCPS, TGFBI, MAT2B, NUP50, CYB5A, SMC2, CTTN, IGF2R, NDUFS2, FAF1, PTPA, ENAH, ADH5, SAP18, PPT1, DNAJC8, NDUFB6, PRPF6, PABPC4, TXNDC5, TMPO, NOP2, MCM7, DST, LIMA1, PYCR1, HUWE1, PLP1, UBXN1, DDX18, POLR2H, PRKRA, SRM, PRPF8, SMCHD1, VASP, COL12A1, MYO1B, MAP7D1, UGDH, DNAJC9, HDDC2, KDM3B, GGCT, NCBP1, CDK11A, NAT10, SDHB, CSNK2A1, ADAR, RCN3, XPO5, MACF1, TXNRD1, CAPNS1, UBAP2L, PELP1, RPRD1B, VPS25, PNN, HDGFL2, MRTO4, USP11, CCDC88A, CUL4B, MCM2, P3H1, MDN1, MCM4, TPP2, VIRMA, CHD4, EIF4G1, PPP1CB, NUP155, GPX4, FTSJ3, MBP, U2AF1, TMED2, BPNT1, UBR4, SNX12, ASNSD1, PSMD12, DIABLO, STRAP, TSLIG3B, PUS7, PRPF19, BCL2L1, PRKAR2A, RSF1, CDC37, EML4, ADNP, SORD, PPIL1, ARCN1, PBRM1, NSFL1C, LIG3, SEC24C, TUBAL3, CPPED1, NUP133, TSNAX, PRXL2A, CEP170, USP9X, GLIPR2, RBX1, MYG1, CLNS1A, TMEM43, MYOF, GEMIN5, HCFC1, IGF2BP3, PRKACB, RAD50, PTGR1, NUP160, ROCK2, SAE1, EPB41L2, XRCC1, DAD1, MAB21L1, RAB3GAP2, TCERG1, CYFIP1, NDRG1, CRYBB3, COPS3, HMGN1, GSPT2, PAPSS1, EIF3G, POLR2E, CTSB, HK2, CROCC, ZW10, NAA50, CKAP5, NCAPD2, IGF2BP1, EIF5, HDHD5, LZIC, PDS5B, DBNL, MYBBP1A, AASDHPPT, EEA1, RPRD2, PTBP2, RANBP2, AIMP2, CLIP2, EIF3M, CHTOP, PTRH2, RBM4B, MED1, TNPO3, SRRM2, TJP1, GSR, UCHL3, DCTPP1, CENPV, MARCKSL1, NOC3L, HMGN5, PLCG1, PSME4, CSNK2A3, NAMPT, ZC3H18, RCN2, CAPRIN1, ASPH, AIMP1, DNAJA1, KIF13A, API5, SUMF1, NT5C, FLNC, SEC31A, TRA2A, SLC25A1, DNMT1, DIAPH1, ASS1, RNH1, NUP205, POTEE, PSPC1, MCM6, MSH6, POP1, EIF5B, ADRM1, IQGAP2, RCOR3, LMAN2, TIPRL, EIF3I, PHPT1, PGAP1, MCAM, GLS, SON, SNRPB2, CARHSP1, CSDE1, GLRX3, SMS, PSMD4, CHAMP1, CRKL, CCAR1, SAFB2, CHORDC1, TPD52L2, ANXA4, CRABP2, ASAH1, HNRNPH2, SCAF4, PRPSAP2, SSR1, DDAH2, NUP210, ATP6V0A1, RFC1, CCDC124, PSMB7, LAMC1, CRIP2, LUC7L2, RABGAP1L, COX6A1, IDI1, U2AF2, CBX5, OCIAD2, SUCLA2, GRHPR, PDCD11, GRPEL1, RO60, SGTA, LAMB1, DIS3, CSNK2A2, LOC102724594, CDIPT, BUB3, FLNB, RPA2, RRM1, U2AF1L4, DYNC1LI2, PGM2, BAZ1B, MTA1, PVALB, MT-ND5, TIGAR, ABHD6, THYN1, PDS5A, SMARCA1, PLOD1, WASHC4, ACIN1, SYMPK, NUP107, HMGN2, UBE2O, NPLOC4, PRMT1, RER1, CUL5, PURB, ERLIN1, GCN1, AP3D1, MYO6, HMGB3, GLG1, COL6A2, MYH14, EIF3J, TMX1, ACSL3, CLUH, SRSF10, XRN2, TP53BP1, RRBP1, PTGES3, SF1, UBA6, POLR2B, GPX1, NEFH, TOP2A, BAG6, AGL, SLTM, CARS1, CA2, OTX2, VCAN, NES, TEX10, NOMO1, IDE, HIBCH, IAH1, LARP1, TCEA1, AP3B1, UBE3A, CD47, NLN, NNMT, CAD, THUMPD1, HDGFL3, MSI1, AP2M1, PSMC3

Column: 40478_2018_548_MOESM6_ESM.xlsx-CNA_mRNA_Protein_Correlation-Gene
Caption: mRNA and protein quantity for 1147 genes. Probability density showed that although 81 and **6**  Table S3. Correlation between CNA and mRNA and Protein abundance. Column names legend. Gene: Gene name symbol, TumorID_Prot: Protein quantification value, TumorID_RNA: mRNA quantification value, TumorID_CN: Copy Number value, corr_Prot_CN: spearman correlation coefficient between protein and copy number, pvalue_Prot_CN: spearman correlation coefficient p-value between protein and copy number, corr_RNA_CN: spearman correlation coefficient between mRNA and copy number, pvalue_RNA_CN: spearman correlation coefficient p-value between mRNA and copy number, Cytoband: Gene cytoband, Coord: Gene coordinates in GRch38 reference genome. (XLSX 1.30 mb)
Genes (1143): DIS3, NUP133, ABCF1, SPTBN1, AIMP1, NUP93, EIF3G, TNPO1, ALDOA, ARL3, DYNC1H1, G3BP2, IDH1, RAP1A, ARPC2, ANP32A, RNH1, SARS2, SRSF1, USP7, MARCKSL1, DIABLO, PNPT1, DLD, UPF1, SURF4, TP53BP1, AKR7A2, BTF3L4, DDB1, YWHAB, SRI, CORO1C, TAF15, TJP1, PSMD6, EMG1, GLG1, PFN2, MTA1, RBP1, AARS1, HYOU1, FBL, PRKRA, C1QBP, PPP1CA, GEMIN5, TXNRD1, PSAP, DIAPH1, PGD, PRMT5, AP1G1, PRKAR2A, ABHD14B, PRPF6, H2BC21, GMFB, ATP2B2, ERH, RAB14, PPIB, HP1BP3, RDX, CBX3, GMPS, ATP6V1A, COPS3, TOP2A, EPB41L2, NDUFA13, RAD50, MYH9, IMMT, DTD1, DDX21, BCLAF1, GNB1, CCAR1, TBCD, COL1A2, IGF2BP3, HSPD1, THRAP3, RPS29, RPS17, RPL11, RPS23, OXSR1, NDUFS1, ALDH9A1, PTBP2, VAT1, FLNB, H3C1, H2AZ2, PRKDC, RPL35A, SMCHD1, VDAC2, TPM4, RPL36, CTSB, SNRPB2, ADSL, DHX9, TXNL1, PSMD13, RCN2, RSU1, RALA, AP2B1, GTF2I, APEX1, TARDBP, CDIPT, MRPL12, KIF1A, RBBP4, MDH1, DDX18, RTRAF, CSTB, XPNPEP1, DDX23, PRKACB, SMARCA5, EEF2, ACTN1, PFAS, H1-0, TUBA4A, ATP6V1E1, CTSD, H1-4, TRAP1, ANXA2, DYNLT1, USP14, ACAT1, CLASP1, VTA1, PFDN2, GMFG, KDM1A, RPS8, COPS8, RPL10L, CD44, EIF5, NDUFV2, LMAN1, DNM1L, TMED9, NES, ARCN1, PRPF19, MAP1LC3B, LSM6, CAPZB, RPS19, HNRNPD, AIMP2, GNPDA1, EIF4E, PYCR1, DYNLL2, PRDX5, AASDHPPT, CRYAB, MACROH2A1, PSMC4, PSIP1, IPO4, SHMT2, APRT, GPX4, PSMC5, PFKL, SUPT16H, BAZ1B, PSME1, IPO9, SRP9, KCTD12, HDGFL2, PPM1G, SDHA, USO1, EML4, CYRIB, SLTM, PEA15, IDI1, SAR1A, MARCKS, CALM1, EIF4B, DDX42, S100A6, UGP2, CYFIP1, MAPRE1, LANCL1, TGFBI, IDH3A, RCOR3, CALR, UBA52, PDS5A, RAC1, PCMT1, PEX3, ASAH1, STOML2, TUBB4A, TLN1, WDR5, EIF4G1, PFDN1, COL12A1, GAPDH, PSMB5, DPYSL2, TGM2, TPI1, SFN, ACOT7, CCT7, GAP43, H2BC5, RPL31, FASN, ADAR, HSPG2, RPL10A, QDPR, ATP2A2, RPS24, P4HB, RPS5, TMPO, SPTBN2, NLN, KCNK15, API5, SLC25A11, PREP, OTX1, PHB2, HSPA4L, CKB, SOD1, CPSF6, PTRH2, DSTN, FARSA, SLC3A2, SOD2, PTMS, ACAT2, ASNSD1, SUPT6H, AHCY, LMNB1, SFPQ, H1-3, TRA2B, CACYBP, SRSF3, CAV1, DSG4, MANF, SEC24C, BZW2, SRSF10, MAPK1, MAP7D1, DDX1, SDHB, HINT1, FARSB, DHX15, TEX10, BUB3, MAPK8IP3, PLOD1, TARS1, UCHL3, PGRMC2, DDAH2, CRMP1, G3BP1, SNRPB, CKAP4, AFG3L2, RPS27, RPL35, EFTUD2, CKAP5, GGCT, UBE2K, UGGT1, SNRNP70, CLIC4, YWHAQ, AGL, ANXA4, GSTP1, PARK7, UGDH, SAFB, ANXA1, ARL8B, NPEPPS, SNRPF, SUGP2, HNRNPK, PSMA7, PSMA5, HADHA, TOP1, ACP1, PDCD6IP, PDIA4, GGH, PRPF8, PRDX6, RPL18, GLRX3, MYL6, POR, ECHS1, PSMD11, IPO7, OTX2, ALDOC, ANP32E, GPM6A, MPST, SMARCC1, IMPA1, PDCD5, OPALIN, EPRS1, H1-1, UBE2N, ZNF318, ACTC1, CLIP2, STXBP1, DBI, IARS1, NEFM, ACSL3, RAB2A, NCKAP1, SUB1, ALDH7A1, RAB18, PRDX1, NUMA1, NCAPD2, CAP1, PPME1, RPS21, ESD, ENO1, NUDT5, NDRG1, NDUFA9, COQ6, RPL22L1, HNRNPA0, TMED2, CRK, NNT, SNRPG, HKDC1, CFL2, CDC42, EZR, PRXL2A, PCK2, SF3B1, TTN, RBM25, ELAVL1, UQCRC2, CDK6, COL6A3, HDLBP, TPM1, MACF1, LONP1, NSUN2, USP5, ZW10, MYBBP1A, MTCH2, XPO5, YARS1, BSG, BLMH, CNP, EIF6, ARF1, TRIM28, ARPC3, TTLL12, PFKP, ALDH18A1, ACTR3B, TPP2, CIRBP, COPZ1, CAPZA1, ALDH1B1, SNRPD2, GSN, RPL22, ACLY, CNRIP1, PAFAH1B2, LMAN2, ARHGEF2, POLR2E, NDUFS3, SEPTIN9, LRRC59, KIF5B, H2AC6, VCP, U2AF1, RAB5A, HSD17B4, IQGAP1, ATP1A1, APOBEC3G, HSD17B12, SMC4, HBB, ATP5MG, PTGES3, HNRNPR, YWHAE, H1-5, RPN1, GRPEL1, SGTA, XPO1, SNRNP200, EIF2B1, GSTM3, ATP5F1C, TIMM50, TUBB6, PLXNB2, TMEM109, TAGLN, FAU, DYNC1LI2, PDS5B, NDUFA8, SRP72, CYB5A, PCBP1, STMN1, SCFD1, PRKCSH, COL6A2, RHOA, DCTN1, NIBAN2, MYL12B, PNN, CALD1, RPS7, VDAC1, CBX1, HNRNPU, PSMB3, ARL1, CANX, ARF6, BLVRA, HNRNPL, DARS1, EIF3K, TPR, CDC5L, YWHAH, MYG1, CRYZ, CAPN1, TMEM43, SKP1, RPS27A, RTN3, AHSA1, MAT2B, KARS1, DDX46, ENO2, PPIF, SON, BTF3, CAPNS1, DLAT, SSR1, HSP90AB1, GBE1, GUK1, DUT, MCM7, HSPA4, CROCC, NUDC, ACTR3C, SFXN1, NCAM1, TCEA1, GTPBP4, DYNLRB1, PDAP1, FLNC, FH, LZIC, HSPA5, RPL7, COPB2, PTMA, DPYSL3, VCAN, MAT2A, TAGLN2, RPS3, LRRC47, PPIH, U2AF1L4, DYNC1I2, HADH, STRAP, TCERG1, H2AZ1, PSMB1, NPM1, RUVBL1, ISOC1, RPLP1, HDGF, IPO5, PPP1R12A, VPS29, PNP, H4C1, HSPB1, RPS2, MDH2, YLPM1, PCNP, XRCC6, ACTR2, PYGL, PPA1, SLC25A3, GFAP, RPS28, SEC61B, KPNB1, SSB, NUDT21, PSMA2, VARS1, ATP5F1A, ATP5F1B, RANGAP1, PSAT1, UBAP2L, PSMA4, TUBB4B, VAPB, SAFB2, RALY, PAFAH1B1, GLUL, ABHD6, HNRNPM, RBM8A, FTSJ3, CTTN, NOP2, ATP5F1D, FTL, VAT1L, ALDH2, SUGT1, MYL9, HNRNPA2B1, FKBP10, CA2, RAN, CTNNB1, CARHSP1, PTBP1, FSCN1, SNRPA1, HMGB2, MVP, PTGR1, UBTF, RPL30, UBE2L3, UCHL1, CHD7, SPTAN1, PAFAH1B3, SLC25A13, AKR1B1, TUBB, SRP14, TKT, CNN2, DCTN2, VIM, RCN1, EIF3A, PGM1, CCT4, RPS16, DST, NUTF2, DDX17, TMEM33, RPRD1B, RANBP1, SAP18, IARS2, KRAS, MOGS, VPS35, GPX1, TOP2B, CFL1, UQCRFS1, SYNE1, ERLIN2, ILF2, EIF3I, WBP11, AKR1A1, MTHFD1, RRAS2, PSMD8, XRN2, FTH1, CAND1, RAB6A, PARP1, CHMP4B, RAB11B, VCL, RPL15, PGLS, GOT1, HSPA9, LIG3, XPOT, CYFIP2, SEC23A, PPP2R1A, SARNP, HSPB6, B2M, CYB5B, DAD1, ACIN1, UBE2O, DENR, ERP29, LARS1, DNM1, CYCS, UBE2I, ESYT1, CSRP1, TMX1, AKAP12, PLCG1, COL6A1, GOT2, PABPC4, ATIC, YBX1, SSBP1, NDUFB10, ECH1, EIF3J, CNDP2, GRHPR, REEP5, SEC13, TRMT112, ZYX, CUL3, PDLIM1, LASP1, SEPTIN7, TRIM4, FDPS, PSMB2, RAB7A, CAT, WARS1, DDAH1, RAB10, OGA, TSLIG3B, AP2A1, U2SURP, SH3BGRL3, CUL5, GNG12, SPAG9, LYPLA1, ARHGDIA, TRA2A, GDI2, CDO1, EEF1A1, PRDX2, DPYSL5, UBR4, PES1, AP3D1, RPS9, RTN1, EIF3M, HEBP1, HNRNPH1, H3-4, SND1, PELP1, PSMD14, POP1, U2AF2, ACADM, PPP1CC, ATP10D, EIF3H, YWHAZ, MYOF, CCDC124, UQCRQ, COX5B, CSNK2B, EDF1, RTN4, RPL34, HDAC2, YKT6, RAB3GAP2, ANP32B, LETM1, ELAVL4, ATP6V1D, SAE1, MSH6, UBE2V2, CRABP2, PSMB7, SMARCA4, SCP2, PYGB, SORD, SNRPD3, ADH5, MYH14, CALU, PRPS1L1, CRIP2, PUF60, HIBCH, CARS1, HADHB, IMPDH2, PSMD2, SRM, TMED10, TPP1, SLC25A1, TNC, RPL38, PABPC1, SSRP1, MCM2, TUBA1B, MCM4, COX7A2, KTN1, SFXN3, LAMB1, TNPO3, SYMPK, ARHGDIB, TPT1, ETFB, RPS6, MACROH2A2, EIF4A2, NUCLEOLIN, RAB5C, EIF5A, HNRNPUL1, XRCC5, TXN, RPL27, COX4I1, PSMA3, CCT5, LAMC1, CYB5R3, MRTO4, SCRN1, GSTO1, LRP1, EEF1D, CRYBB3, CUTA, APEH, MAP4, CBX5, PSMD3, EIF2S2, EIF4H, MIF, GLO1, CHTOP, MSI1, EIF4G2, HMGB1, LGALS1, TPM3, PA2G4, HROB, FUBP1, CCT3, KDM3B, NOP58, CSTF3, LAMP1, LDHA, HMGN2, TIPRL, TALDO1, ACTR1A, NCSTN, GLOD4, ATP5ME, GRB2, PLEC, PSMA8, RAB21, PRMT1, CCT6A, RRM1, FEN1, NPLOC4, ATP5PO, SRSF6, HDDC2, NCBP1, RPS14, SF3B2, PGM2, RAB35, SNRPA, RPA2, PEBP1, PSMD4, CLIC1, CHCHD2, SRP68, SET, MTDH, CDK1, CORO1A, RAB1B, ATXN2L, VAPA, ANXA6, SLK, SCARB2, MOB1B, CS, LSM2, UBA2, PRPF40A, ARF4, CLNS1A, DCTPP1, AK1, RFC1, STMN2, ATP5PD, HSP90AA1, PLIN3, PSMC6, PIN1, OPA1, PSMB6, CHD4, SF3A1, OLA1, DPP3, HPCAL1, CENPV, NUP155, CAPZA2, PSMD12, CNTN1, CORO6, UBXN1, EDC4, NSFL1C, MSH2, AP1B1, LAP3, KAZN, NCAN, RPL3, ETFA, MYH10, CLCC1, PSMD7, COTL1, PDHB, SF1, PIP, HDGFL3, SNX3, SPTBN5, PRDX3, RPL29, CRKL, NSF, RPL9, HMGN1, DEK, RAD23B, EIF3L, TBCB, MYH7, RPL27A, SMC2, HNRNPH3, CCDC88A, CLTC, COX6C, SLC25A4, VIRMA, TPD52L2, VDAC3, CAPN2, BLVRB, IDH2, CPPED1, EIF5B, HNRNPAB, TUBAL3, LARP1, GART, PFKM, ACTA1, ARF5, EIF3F, CCT8, CAD, HSPH1, AP2A2, CUL1, DTYMK, NOC3L, STIP1, TOMM22, CBR1, RRBP1, COPA, ATP5PB, AP3B1, PSMC2, STAT1, ITGAV, STX12, SERPINH1, ACTR3, CSE1L, ASS1, BAG6, SNRPE, YWHAG, EEA1, FUS, UBE2M, FERMT2, RPL12, ILF3, UBB, EIF4A3, RPL14, AK4, ECI1, PHB1, DNMT1, ROCK2, TSN, LRPPRC, DHX30, HNRNPA1, THOP1, MYO1C, FN1, SMARCC2, MDN1, MCM5, LIN7C, SMC3, COX5A, CMPK1, LSM4, SF3B3, COPB1, EIF3B, ABHD10, MCM6, XPO7, ACTN4, ACO2, CNN3, GTPBP1, UBA6, SKIC3, PSMC1, HMGA1, MOB1A, RPS15, SCAF4, ACO1, MAP1B, PPT1, LMNB2, PSMA1, RPS15A, SLC25A12, RAB5B, ALYREF, MAGOHB, ACAA2, MCM3, H1-10, RARS1, RAP1B, ARPC5, PHPT1, HSPA6, HNRNPF, BAX, RSL1D1, AK3, PSMB4, NUP205, PSMD1, NOLC1, FKBP3, SRRM2, DRG1, TMED4, ZC3H18, NUCKS1, PSMC3, VPS4A, RANBP2, SRRM1, THYN1, VPS25, CCT2, STOM, MYO1B, RBM39, PSME3, GPI, SRSF7, SYNCRIP, PDIA6, ENOPH1, BRD3, TUBA1A, S100A4, TFAM, RPS11, DBN1, RUVBL2, MYO6, RPL19, ANXA5, SLC25A22, PPP1CB, RPLP0, HEATR1, OGDH, GNB2, MED1, CAPRIN1, SART3, EWSR1, UQCRC1, BASP1, IDE, KHDRBS1, CHCHD3, HDHD2, TUBB2B, PAICS, SRRT, PPIL1, BANF1, RPL24, LGALS3, DECR1, RPLP2, SERBP1, RPL8, SNRPD1, ATP2B1, COXFA4, WDR1, H1-2, GLIPR2, HK1, TUBB2A, EIF2S1, POLR2B

Column: 40478_2018_548_MOESM15_ESM.xlsx-WNT_Upstream_Reg-Upstream_Regulator
Caption: using IPA to predict the upstream regulators of the differentially expressed proteins (Additional file **15**)  Table S7. List of upstream regulator for each medulloblastoma subgroup. (XLSX 15.9 kb)
Genes (9): TGFB1, EGFR, BRCA1, ERBB2, LMNA, NUPR1, TRAP1, OGA, EGF

Column: 40478_2018_548_MOESM15_ESM.xlsx-SHH_Upstream_Reg-Upstream_Regulator
Caption: using IPA to predict the upstream regulators of the differentially expressed proteins (Additional file **15**)  Table S7. List of upstream regulator for each medulloblastoma subgroup. (XLSX 15.9 kb)
Genes (18): CST5, ERBB2, GNA12, HIF1A, CD24, EGF, NUPR1, MYC, LMNA, IL15, KDM5B, EGFR, OGA, RABL6, TP53, SYVN1, BRD2, CDKN1A

Column: 40478_2018_548_MOESM15_ESM.xlsx-Group_3_Upstream_Reg-Upstream_Regulator
Caption: using IPA to predict the upstream regulators of the differentially expressed proteins (Additional file **15**)  Table S7. List of upstream regulator for each medulloblastoma subgroup. (XLSX 15.9 kb)
Genes (15): CD24, KDM5B, MRTFA, CST5, HIF1A, NUPR1, EGF, CUL4B, ERBB2, TGM2, EGFR, RABL6, NANOG, MYC, BRD4

Column: 40478_2018_548_MOESM15_ESM.xlsx-Group_4_Upstream_Reg-Upstream_Regulator
Caption: using IPA to predict the upstream regulators of the differentially expressed proteins (Additional file **15**)  Table S7. List of upstream regulator for each medulloblastoma subgroup. (XLSX 15.9 kb)
Genes (19): TRAP1, NUPR1, LMNA, EGF, CST5, CD24, IL15, EGFR, BRD4, MYC, HIF1A, IL13, KRAS, RABL6, KDM5B, SP1, ERBB2, TGM2, CD44

Column: 40478_2018_548_MOESM2_ESM.xlsx-Correlation_mRNA-Protein_All-Gene
Caption: predicts protein abundance, we calculated the concordance between mRNA and protein abundance for the 1**2**  Table S2. Correlation between mRNA and Protein abundance. Column names legend. Gene: Gene name symbol, TumorID_Prot: Protein quantification value, TumorID_RNA: mRNA quantification value, corr: spearman correlation coefficient, p-value: spearman correlation coefficient p-value. (XLSX 2 mb)
Genes (1236): PRMT1, RPL24, SRP9, SYNE2, TRMT112, RPS7, IMPA1, MED1, AKAP9, SSRP1, RPS3, PGRMC1, CSTB, RARS1, NPLOC4, MOB1B, CYRIB, RAB35, PSMC2, IPO7, RHOA, CDK6, EBP, ZC3H18, SFN, HADHB, MRTO4, GPX4, GNG12, MCM5, SF3B3, KRAS, ABHD10, PARP1, NSF, RPL8, HNRNPA1, DDAH1, DARS1, RPS14, PTGR1, LAMC1, GMFG, ALDOA, PSMD1, BCAP31, NCBP1, SEC24C, COPZ1, PDAP1, EML4, ETFA, SND1, ANKRD23, UPF1, UBE2I, QDPR, HSPA9, ATP5PB, IAH1, PSMD7, EIF4A3, LRP1, RPS4Y1, VIRMA, CCT6A, PRDX2, ECHS1, GTPBP1, UQCRFS1, RTCB, H1-10, EMG1, PSMC1, MAP7D1, DDAH2, H1-2, IDH3A, BANF1, CALR, RTN3, PPM1G, GRPEL1, PPP1CB, GSPT2, APMAP, PSIP1, MCM7, LGALS1, BTF3, RPL27, RPL35, SLC25A13, UBTF, TBCD, STIP1, DPYSL3, HDGFL2, EIF5, GCN1, PDS5A, CUTA, ELAVL1, SPTBN2, ARF5, EIF2B2, PHPT1, TGFBI, SLC25A5, DBI, KAZN, FLNB, VAPB, MAP1B, ABHD14B, NDRG1, RBBP7, APEH, THOP1, ACTR3, NLN, HK1, HINT1, PSMA2, GRHPR, RTN1, IARS1, CBX3, HDHD2, SRP14, PSME3, DCTPP1, LDHA, ARHGEF2, SH3BGRL3, CCAR2, SEC13, STX12, HSPA5, UGP2, PDS5B, EEF2, CKB, RPL7, HNRNPF, NUP155, DUT, IMMT, PRDX6, BZW2, PRPF19, MAT2B, DYNC1I2, RAB6A, HMGN2, RPS28, SARNP, PGM1, PLOD1, LSM4, SNRPE, DYNC1H1, NUCLEOLIN, FTL, ARF6, RUVBL1, KLC1, CNN3, BRD3, SCARB2, LRRC59, LASP1, PSMD12, NIBAN2, SLC25A3, PLS3, TLN1, YWHAB, GOT2, SMARCC2, ARL3, GPI, HCFC1, EIF4H, SRI, TNPO1, HNRNPDL, HSPB1, HBB, MYH14, ATP5MG, SNRPA1, ACTR2, SERBP1, COX6C, NES, HNRNPA2B1, ALDH18A1, SNRPC, KPNB1, ANXA1, MYO6, HDGF, GPX1, IPO4, ACTR3C, KIF5B, SHMT2, RPS23, H2AC6, UGGT1, SRSF1, MCM6, TPM1, NUP133, LGALS3, RPS6, DDX21, SCP2, CHD4, TXN, RRBP1, CUL5, WDR5, UBXN1, OXSR1, TAGLN, G3BP1, H2AZ1, HNRNPD, RAB5B, SRRM2, RAC1, PTBP1, MYH9, GDI2, SET, RPS8, CORO1C, HNRNPUL1, PPME1, RPL36, GGCT, CCT8, AHSA1, HNRNPL, NSUN2, SRSF6, COL6A3, RPL10L, NEFM, ARF1, RPLP1, AIMP2, DPP3, FARSA, TOMM22, OPALIN, CDIPT, GEMIN5, KIF1A, DDX17, SFPQ, TOP2B, CA2, RPL27A, RALY, SF3A1, YWHAG, PABPC1, PES1, CLCC1, USP11, RPL3, MCM4, RPS24, WARS1, CA4, OLA1, RCOR3, RAB5C, RPL10A, GSTP1, HSPA4L, SEPTIN7, DPYSL2, NUP93, CIRBP, SRSF7, SYNCRIP, SLK, LARP1, RPL31, KDM1A, PAFAH1B2, RO60, THOC2, FSCN1, CRMP1, HSPA4, LSM8, SNRPB2, TUBB6, RAP1B, USO1, ABHD6, H2AZ2, ATRX, RPLP2, ALDOC, APRT, MACROH2A2, TRIM4, HDAC2, SKP1, PPP1CC, ANXA5, RPA2, PSMD4, PEBP1, PRPS2, NOLC1, EIF3F, DYNLT1, RPL18, EIF4E, SNX3, U2AF1, ABCF1, TAGLN2, PSMC4, OPA1, LAP3, RPL34, STOM, ACTN4, SNRPF, ATP2B1, SYMPK, COPS3, H1-0, UBE2L3, RCC2, TUBB4B, DENR, MYOF, UBA52, RBM3, HSD17B12, TRIM28, PA2G4, EIF2S2, ATIC, HSPH1, ENOPH1, CAPN1, H4C1, THYN1, ATP6V1B2, NDUFS1, VDAC2, TPP2, CHMP4B, CRIP2, DNPH1, EIF1AY, UBA6, RPS4X, OGA, NCSTN, SDHB, CAND1, ROCK2, CRYAB, NOC3L, DDX46, EIF4B, SSB, DTYMK, RALA, TIMM50, AK3, PCMT1, XPO7, PSMA5, HADHA, COX5A, PGK1, UBA1, RANGAP1, ERP29, NDUFB10, UBB, CTSD, FTH1, UBE2V2, CMPK1, EPRS1, RPLP0, MTA1, ZYX, VCL, BASP1, XPOT, SRP72, TNC, DHX9, RUVBL2, OGDH, PREP, HMGB2, HNRNPAB, NOP58, SAP18, TMX1, PDIA4, RPN1, CAPNS1, H3-4, UBA2, HNRNPK, PSME1, GMFB, PTMS, XRN2, NUDT21, SMCHD1, REEP5, VDAC1, SLC25A11, CSTF3, HSP90AB1, ACTN1, GNPDA1, ANXA6, UQCRC2, SF3B2, ARPC3, RRAS2, RANBP1, ALYREF, EIF5A, CALM1, ACAT1, HPRT1, PRXL2A, SAE1, RPL11, DST, RBM39, ESYT1, ABRACL, TUBA1A, PCK2, TTN, PAICS, SNRPB, EDF1, ARPC2, SRP68, DYNLRB1, PSPH, SORD, MYL6, RTN4, ATP6V1E1, TPI1, DYNC1LI2, ELAVL4, PFKL, CDO1, XRCC5, RPL15, GTPBP4, UQCRQ, ETFB, PSMA8, YWHAQ, ALDH9A1, PPIH, U2AF1L4, LMNB2, CUL4B, ALDH2, SLTM, PSMB3, THRAP3, AP3B1, ANXA2, DBN1, ANP32E, EIF3I, U2SURP, VARS1, NCAPD2, RAP1A, LSM2, HDDC2, KARS1, CAP1, ASS1, P3H1, EMD, AGL, HNRNPH3, LETM1, ALDH1B1, FERMT2, TUBB, WBP11, HMGN1, UBE2M, API5, UCHL3, COX5B, DIABLO, H1-5, MYL12B, PGD, COPS8, MOGS, CAPN2, PSMD6, AK4, SNRNP70, CLNS1A, DTD1, RSU1, CDC5L, PPA1, H3C1, PIN1, DPYSL5, ANXA4, WDR1, ATP2B2, H1-4, CCAR1, XPO1, COL12A1, MYH10, TMEM109, PCNP, PIP, PYGB, PRKDC, HP1BP3, COXFA4, AKR7A2, SEPTIN9, RPL9, MAGOHB, SDHA, HUWE1, HDLBP, HSD17B10, EIF1AX, SMARCA1, ISOC1, PYCR1, TCEA1, PUF60, SAFB2, NONO, PRDX4, MAPRE1, RPL29, GGH, DDX3X, MCM2, UBE2NL, ECH1, CLIC1, DHX15, GART, MTDH, CAD, RPS27A, MYG1, CHCHD3, TSN, GAP43, ATP6V1A, EEA1, GSTM3, RPRD1B, YKT6, DRG1, PSMB2, DIS3, GRB2, STRAP, SRSF3, BSG, ALDH7A1, VAT1, VTA1, GOT1, ERH, CYCS, PPP1CA, PNN, KCNK15, AP1B1, RBP1, CBX5, KTN1, HSP90AA1, PSMA7, HNRNPH1, MACF1, PARK7, ACAA2, RPL30, BAX, CLIP2, G3BP2, RCN2, YBX1, COL6A1, ACP1, H1-3, CTSB, TUBA4A, ESD, SLC25A4, RPS27, ZNF778, G6PD, SKIC3, CNTN1, CPPED1, KCTD12, VCP, NDUFS3, ATP5ME, SNRPD2, PPP2R1A, HSPB6, SRRM1, ILF3, SPTBN1, RSL1D1, DNM1, ATP2A2, PNPT1, NUDT5, MARCKSL1, PSMB7, H1-1, CD44, TRA2A, GFAP, ERLIN2, S100A6, PDHA1, PRKRA, ACAT2, ARF4, MTHFD1, TGM2, NCAM1, NDUFV2, MDN1, FDPS, TIGAR, XRCC6, CHAMP1, COL1A2, SRM, TUBA1B, TMEM43, SART3, H2BC21, THUMPD1, LONP1, YARS1, LZIC, CYB5B, CACYBP, TOP2A, UQCRC1, LIN7C, HIBCH, EEF1D, DECR1, EIF3A, CAB39, VDAC3, DDX42, LMNB1, PEA15, RDX, CYFIP1, SPTBN5, BUB3, HYOU1, ACTC1, EPB41L2, SON, EIF3G, ACLY, PSMA3, PPT1, BTF3L4, IARS2, HADH, ITGAV, IDE, YWHAE, CHCHD2, PKM, RAB5A, ENO1, POLR2B, AKAP12, RPS15A, NCAN, SRSF10, SYNE1, SMARCC1, SLC25A1, MYO1B, ANP32B, ADSL, PRPS1L1, P4HB, PHB2, CRYZ, LAMP1, RPL14, VPS35, CFL2, IQGAP1, EIF3B, PLEC, LIG3, CRK, IQGAP2, UTS2, FN1, HEATR1, DDB1, DSTN, CAPZA1, STAG2, PSMD2, GAPDH, YWHAH, ACO2, ACTR3B, HSPG2, DUSP3, CENPV, HNRNPA0, TALDO1, PRPF8, SMC2, DYNLL2, NPM1, ANP32A, PDHB, KIF5C, MDH2, USP5, ILF2, VAT1L, PTGES3, PGLS, PSMC6, EEF1A1, ASAH1, TMED2, TPM3, CRABP2, EIF4G1, HEBP1, VBP1, H2BC5, IPO9, DDX1, RAB18, ARCN1, VAPA, SMC3, EIF3K, AHCY, ZW10, CFL1, TMPO, SRRT, ATP5F1A, ATM, MSH2, FKBP3, FEN1, AIFM1, TBCB, UBE2O, PAFAH1B3, MYBBP1A, NCKAP1, ATP5F1C, CLTC, C1QBP, TARS1, CCT5, OSBP, SH3BGRL, SF3B6, CADPS, PSMA4, AKR1A1, NUMA1, PRDX5, UBR4, MAP4, B2M, RPL19, GNB2, DDX23, EIF3H, ASNSD1, DNM1L, RPS5, EIF2S1, MVP, SLC25A22, RAB3GAP2, CCDC124, CYFIP2, IDH1, CALD1, SSR1, PEX3, NDUFA13, SMARCA5, SOD2, SNRPG, PGM2, PCBP1, PPIL1, ACSL3, GMPS, COTL1, SFXN1, PNP, USP7, TPM4, RAB2A, ATXN2L, BAZ1B, OSBPL8, SMARCA4, SUB1, UBE2N, RPL35A, TMED9, PFN2, HMGA1, ACADM, KHDRBS1, RFC1, SNU13, CARS1, VPS4A, NDUFA9, TIPRL, PTMA, CNDP2, TSLIG3B, GLRX3, EIF3L, SAFB, CCT4, TNPO3, PDLIM1, SPAG9, RAD23B, MAT2A, LRRC47, PLCG1, SFXN3, LMAN1, UBE3A, TMEM33, CYB5R3, EIF4A2, CNRIP1, TXNL1, SLC3A2, SEC23A, TTLL12, EIF3J, PRKACB, SEC61B, PAFAH1B1, SCAF4, ECI1, SSBP1, USP14, RCN1, SNRPA, COPB2, ATP5F1D, STOML2, STXBP1, DNMT1, ARHGDIA, NOP2, TCERG1, AASDHPPT, CPSF6, PRKCSH, CUL3, DDX18, RBM8A, XPO5, VIM, FBL, CAV1, CKAP4, FARSB, LAMB1, PABPC4, EIF6, YLPM1, FUBP1, RBBP4, VCAN, EFTUD2, SF1, APOBEC3G, CORO1A, AP3D1, SAR1A, PFAS, HMGB3, ZNF318, NUCKS1, PYGL, ATP1A1, TUBB2A, PPIB, GSTO1, CHTOP, PPIF, SLC25A6, TMED10, IGF2BP3, IGF2BP1, ACOT7, CAPZA2, DLAT, MSI1, LANCL1, RAB21, PRMT5, PSMD8, CNP, PPP1R12A, U2AF2, AP2A1, TMED4, HSD17B4, AK1, UCHL1, PSMD3, TJP1, RBX1, AKR1B1, PDCD5, AIMP1, COPG1, NUTF2, MDH1, PSMC3, ADAR, DCTN1, YWHAZ, PSMD11, FAU, COQ6, PHB1, PSAP, CUL1, PFDN1, SCFD1, LSM6, TUBB2B, STAT1, RAN, MANF, ATP6V1D, ATP5PO, PTBP2, MSH6, FKBP10, IPO5, CTNNB1, COPA, DLD, EIF4G2, PTRH2, SARS2, COPB1, FLNC, RAB10, MOB1A, TPP1, PRKAR2A, MACROH2A1, MARCKS, DHX30, RPS16, CLASP1, MYO1C, PRPF6, NDUFA8, RANBP2, PELP1, HNRNPU, TFAM, FTSJ3, SNRPD3, CNN2, FHL1, CYB5A, TAF15, DCTN2, SNRPD1, PFKM, PSMD14, HPCAL1, AARS1, CS, FH, ARL1, PSMB1, SMS, GUK1, CCT7, MAPK8IP3, DSG4, VPS25, UGDH, OTX2, PFKP, HNRNPR, SUGP2, GLO1, SNX12, RAB14, MIF, ACTA1, RAB1B, CLIC4, RAB11B, PSMA1, SGTA, AFG3L2, FASN, LMAN2, RPL22, SUGT1, PSMB6, MYH7, HSPD1, HNRNPM, MAP1LC3B, KIF2A, EDC4, CAT, TP53BP1, UBE2K, RPS11, BLMH, CTPS1, GLIPR2, ENO2, AP2A2, CCT3, OTX1, TARDBP, VPS29, BCLAF1, ATP5PD, RBM25, POP1, PRPS1, ACIN1, RPS15, CSE1L, SNRNP200, SLC25A12, BLVRB, CRKL, HACD3, ARPC5, RPL12, TXNRD1, BAG6, TUBB4A, ATP10D, EZR, EIF5B, ARL8B, DEK, ACTR1A, CBR1, GLOD4, RPS9, NNT, CTTN, RAB7A, PRPF40A, RPL22L1, MPST, RAD50, SOD1, CBX1, MTCH2, NSFL1C, RPS21, RTRAF, SF3B1, CKAP5, MCM3, CRYBB3, CSNK2B, COX7A2, AP1G1, COL6A2, EIF2S3, PSMC5, RPS17, GDI1, TPD52L2, TRA2B, SURF4, DAD1, NUP205, RPS19, PDIA6, CROCC, SMC1A, CAPZB, TOP1, CAPRIN1, ACO1, RPS29, HROB, SMC4, CALU, PSMB4, MAPK1, PSAT1, TKT, POR, DIAPH1, HMGB1, HSPA6, PSMB5, SUPT16H, SPTAN1, IDH2, HKDC1, TUBAL3, MYL9, GNB1, UBAP2L, RBM12B, COX4I1, EIF3M, CCDC88A, CANX, GSN, SERPINH1, NUDC, PSMD13, TEX10, RRM1, PRDX3, POLR2E, RPL38, BLVRA, KDM3B, STMN2, GLG1, PLIN3, ARHGDIB, APEX1, TPR, CHD7, FUS, GLUL, PPP1R7, TRAP1, NUP107, EIF2B1, IDI1, LRPPRC, HDGFL3, RPS2, ATP5F1B, SUPT6H, TPT1, CSRP1, LYPLA1, CDK1, NPEPPS, RNH1, EWSR1, GBE1, SCRN1, PRDX1, MSN, S100A4, XPNPEP1, ADH5, AP2B1, LARS1, MRPL12, PDCD6IP, PLXNB2, STMN1, CORO6, CDC42, PGRMC2, GPM6A, CCT2, SSR4, CARHSP1, IMPDH2, PFDN2, GTF2I
